Gene lists read by software from the paper's tables and supplementary files (Rummagene). Names were converted to human gene symbols, whatever the organism studied; row order is not kept.

Genes (67): ALK, ASS1, BCHE, BRAF, BTK, CACNA1S, CASR, CFTR, CPS1, CYP1A2, CYP2B6, CYP2C19, CYP2C9, CYP2D6, CYP3A5, CYP4F2, DMD, DPYD, EGFR, ERBB2, ESR1, F2, F5, FLT3, G6PD, GALNS, GLA, HLA-A, HLA-B, HPRT1, IDH1, IDH2, IFNL3, IGH, IL12A, IL12B, IL23A, IL2RA, KIT, KRAS, MYCN, NAGS, NAT2, NPM1, NRAS, NUDT15, OTC, PDGFRA, PDGFRB, PGR, PLCG2, POLG, PROC, PROS1, RET, ROS1, RYR1, SERPINC1, SLCO1B1, SMN1, SMN2, TP53, TPMT, TPP1, TTR, UGT1A1, VKORC1
Column: 41525_2020_156_MOESM2_ESM.xlsx-AllPGxRecs_Table1-Gene
Caption: Supplementary Data

Genes (6): AR, CP, CS, NDUFB6, SLC4A1, TFF2
Column: 41525_2020_156_MOESM2_ESM.xlsx-AllPGxRecs_Table1-FDALabLoc; 41525_2020_156_MOESM2_ESM.xlsx-DrugsWith_1Rec_Table2-FDALabLoc
Caption: Supplementary Data

Genes (44): ALK, BCHE, BRAF, BTK, CACNA1S, CFTR, CYP2B6, CYP2C19, CYP2C9, CYP2D6, CYP4F2, DPYD, EGFR, ERBB2, ESR1, F2, F5, FLT3, G6PD, GALNS, HLA-A, HLA-B, IDH1, IDH2, IFNL3, IGH, KIT, KRAS, NPM1, NRAS, NUDT15, PDGFRB, PGR, PLCG2, PROC, PROS1, ROS1, RYR1, SMN1, SMN2, TP53, TPMT, UGT1A1, VKORC1
Column: 41525_2020_156_MOESM2_ESM.xlsx-DrugsWith_1Rec_Table2-Gene
Caption: Supplementary Data

Genes (33): ALK, BRAF, CACNA1S, CFTR, CYP2B6, CYP2C19, CYP2C9, CYP2D6, DPYD, EGFR, ERBB2, ESR1, FLT3, G6PD, GALNS, HLA-A, HLA-B, IDH1, IDH2, IFNL3, KRAS, NPM1, NUDT15, PGR, PROC, PROS1, ROS1, RYR1, SMN2, TP53, TPMT, UGT1A1, VKORC1
Column: 41525_2020_156_MOESM2_ESM.xlsx-DrugGenePairs_1Rec_Tables3_4-Gene
Caption: Supplementary Data

Genes (5): AR, CP, CS, NDUFB6, SLC4A1
Column: 41525_2020_156_MOESM2_ESM.xlsx-DrugGenePairs_1Rec_Tables3_4-FDALabLoc
Caption: Supplementary Data

Genes (9): CFTR, CYP2C19, CYP2C9, CYP2D6, DPYD, HLA-B, RYR1, TPMT, VKORC1
Column: 41525_2020_156_MOESM2_ESM.xlsx-DrugGenePairsWith3Recs_Table5-Gene
Caption: Supplementary Data

Paper: PMC7603298
